Paper: PMC11465523
Source: Rummagene, which extracts columns of genes from supplementary tables. Genes are given as human symbols even where the study used another organism, and not in the table's order.

Column: ao4c06264.nxml-Table_3-Formulation_code
Genes (5): ATP5PF, F2, F3, F5, F7
